Paper: PMC12343970
Gene lists read by software from the paper's tables and supplementary files (Rummagene). Names were converted to human gene symbols, whatever the organism studied; row order is not kept.

Column: 41467_2025_62738_MOESM4_ESM.xlsx-Sheet1-Closest_element
Genes (11): CYBB, DYNLT3, FANCA, LANCL3, NOX1, PLEKHG4B, SMG5, TDRD3, TSPAN7, ZNF467, ZNF862
